Paper: PMC5722201 (part 9 of 14)
Source: Rummagene, which extracts columns of genes from supplementary tables. Genes are given as human symbols even where the study used another organism, and not in the table's order.

Column: NIHMS74480-supplement-Supplementary_Dataset_2.xlsx-S1_Gene_signatures_List-Unnamed_327; NIHMS74480-supplement-Supplementary_Dataset_3.xlsx-S1_Gene_sets_full_List-Unnamed_327
Caption: lines and their corresponding parental tissues against 159 published cancer gene-sets (Fig. 3d and **Supplementary Datasets 2**)
Genes (10): FBXO5, FEN1, GIGYF2, HMGCR, MCM4, MGST1, PITPNB, RGS1, SLC25A47, SNAP29

Column: NIHMS74480-supplement-Supplementary_Dataset_2.xlsx-S1_Gene_signatures_List-Unnamed_328; NIHMS74480-supplement-Supplementary_Dataset_3.xlsx-S1_Gene_sets_full_List-Unnamed_328
Caption: lines and their corresponding parental tissues against 159 published cancer gene-sets (Fig. 3d and **Supplementary Datasets 2**)
Genes (10): ARMC9, CKS2, COA4, CREBZF, FCN3, IPO4, OAF, PPP1R9A, THOC5, USP16

Column: NIHMS74480-supplement-Supplementary_Dataset_2.xlsx-S1_Gene_signatures_List-Unnamed_329; NIHMS74480-supplement-Supplementary_Dataset_3.xlsx-S1_Gene_sets_full_List-Unnamed_329
Caption: lines and their corresponding parental tissues against 159 published cancer gene-sets (Fig. 3d and **Supplementary Datasets 2**)
Genes (10): BEX1, BPTF, BUB3, CHCHD10, CSNK2A1, GOLGA4, H3-5, MAMDC4, PAGE1, RTF1

Column: NIHMS74480-supplement-Supplementary_Dataset_2.xlsx-S1_Gene_signatures_List-Unnamed_330; NIHMS74480-supplement-Supplementary_Dataset_3.xlsx-S1_Gene_sets_full_List-Unnamed_330
Caption: lines and their corresponding parental tissues against 159 published cancer gene-sets (Fig. 3d and **Supplementary Datasets 2**)
Genes (10): BAIAP2L2, COQ10B, DDX21, GPR139, HMGB2, KCNA1, MIF, NFKBIA, PDCD2, PLVAP

Column: NIHMS74480-supplement-Supplementary_Dataset_2.xlsx-S1_Gene_signatures_List-Unnamed_331; NIHMS74480-supplement-Supplementary_Dataset_3.xlsx-S1_Gene_sets_full_List-Unnamed_331
Caption: lines and their corresponding parental tissues against 159 published cancer gene-sets (Fig. 3d and **Supplementary Datasets 2**)
Genes (10): BAG2, CNOT2, CXCL2, DYNLL2, MT1G, PPL, RPL10A, SLC12A7, SPAG5, VPS45

Column: NIHMS74480-supplement-Supplementary_Dataset_2.xlsx-S1_Gene_signatures_List-Unnamed_332; NIHMS74480-supplement-Supplementary_Dataset_3.xlsx-S1_Gene_sets_full_List-Unnamed_332
Caption: lines and their corresponding parental tissues against 159 published cancer gene-sets (Fig. 3d and **Supplementary Datasets 2**)
Genes (10): AHI1, ATP2B1, GDAP1, KHDRBS3, KLF2, KPNA2, PDPN, RPS7, SPARC, TNFRSF14

Column: NIHMS74480-supplement-Supplementary_Dataset_2.xlsx-S1_Gene_signatures_List-Unnamed_333; NIHMS74480-supplement-Supplementary_Dataset_3.xlsx-S1_Gene_sets_full_List-Unnamed_333
Caption: lines and their corresponding parental tissues against 159 published cancer gene-sets (Fig. 3d and **Supplementary Datasets 2**)
Genes (10): CHCHD10, COL7A1, CPVL, IFIT2, NICN1, POLD1, PPM1F, THRAP3, UBE2C, ZXDB

Column: NIHMS74480-supplement-Supplementary_Dataset_2.xlsx-S1_Gene_signatures_List-Unnamed_334; NIHMS74480-supplement-Supplementary_Dataset_3.xlsx-S1_Gene_sets_full_List-Unnamed_334
Caption: lines and their corresponding parental tissues against 159 published cancer gene-sets (Fig. 3d and **Supplementary Datasets 2**)
Genes (10): DTL, FGD5, GLUD1, NDRG3, NTPCR, NUCKS1, PRORP, RPL23, SERTAD1, SFRP1

Column: NIHMS74480-supplement-Supplementary_Dataset_2.xlsx-S1_Gene_signatures_List-Unnamed_335; NIHMS74480-supplement-Supplementary_Dataset_3.xlsx-S1_Gene_sets_full_List-Unnamed_335
Caption: lines and their corresponding parental tissues against 159 published cancer gene-sets (Fig. 3d and **Supplementary Datasets 2**)
Genes (10): CPQ, DHRS1, DIS3L, KLF4, MYCN, OR6B2, PAQR9, PSMB2, SINHCAF, SP4

Column: NIHMS74480-supplement-Supplementary_Dataset_2.xlsx-S1_Gene_signatures_List-Unnamed_336; NIHMS74480-supplement-Supplementary_Dataset_3.xlsx-S1_Gene_sets_full_List-Unnamed_336
Caption: lines and their corresponding parental tissues against 159 published cancer gene-sets (Fig. 3d and **Supplementary Datasets 2**)
Genes (10): ACACB, ADSL, APOLD1, EIF3E, HLA-B, IL2RA, N4BP3, SAP18, TNC, UXS1

Column: NIHMS74480-supplement-Supplementary_Dataset_2.xlsx-S1_Gene_signatures_List-Unnamed_337; NIHMS74480-supplement-Supplementary_Dataset_3.xlsx-S1_Gene_sets_full_List-Unnamed_337
Caption: lines and their corresponding parental tissues against 159 published cancer gene-sets (Fig. 3d and **Supplementary Datasets 2**)
Genes (10): ARFGEF1, CTSC, ID4, LYAR, MRPS33, PDZD8, RGL1, RPS25, SLC25A46, SQLE

Column: NIHMS74480-supplement-Supplementary_Dataset_2.xlsx-S1_Gene_signatures_List-Unnamed_338; NIHMS74480-supplement-Supplementary_Dataset_3.xlsx-S1_Gene_sets_full_List-Unnamed_338
Caption: lines and their corresponding parental tissues against 159 published cancer gene-sets (Fig. 3d and **Supplementary Datasets 2**)
Genes (7): ANKRD28, CHLSN, DST, MRPS11, MRPS18C, PGM2, SNRPD1

Column: NIHMS74480-supplement-Supplementary_Dataset_2.xlsx-S1_Gene_signatures_List-Unnamed_339; NIHMS74480-supplement-Supplementary_Dataset_3.xlsx-S1_Gene_sets_full_List-Unnamed_339
Caption: lines and their corresponding parental tissues against 159 published cancer gene-sets (Fig. 3d and **Supplementary Datasets 2**)
Genes (9): ASF1B, COL6A1, IPO4, LAMB1, MED16, MRPS7, PDHA2, SERTAD1, YIPF4

Column: NIHMS74480-supplement-Supplementary_Dataset_2.xlsx-S1_Gene_signatures_List-Unnamed_340; NIHMS74480-supplement-Supplementary_Dataset_3.xlsx-S1_Gene_sets_full_List-Unnamed_340
Caption: lines and their corresponding parental tissues against 159 published cancer gene-sets (Fig. 3d and **Supplementary Datasets 2**)
Genes (8): AQP12A, BKGD, CHCHD1, EIF4E2, EIF5B, GSTA2, IL2RA, RBP7

Column: NIHMS74480-supplement-Supplementary_Dataset_2.xlsx-S1_Gene_signatures_List-Unnamed_341; NIHMS74480-supplement-Supplementary_Dataset_3.xlsx-S1_Gene_sets_full_List-Unnamed_341
Caption: lines and their corresponding parental tissues against 159 published cancer gene-sets (Fig. 3d and **Supplementary Datasets 2**)
Genes (9): ANKH, CCT2, CNDP2, DIMT1, GP2, PNPLA7, PPP1CC, TMEM37, USP19

Column: NIHMS74480-supplement-Supplementary_Dataset_2.xlsx-S1_Gene_signatures_List-Unnamed_342; NIHMS74480-supplement-Supplementary_Dataset_3.xlsx-S1_Gene_sets_full_List-Unnamed_342
Caption: lines and their corresponding parental tissues against 159 published cancer gene-sets (Fig. 3d and **Supplementary Datasets 2**)
Genes (9): ARNT, HOXA2, MAD2L1, PDXK, SLC33A1, SLC45A4, SLC4A1AP, TRIM8, YBX3

Column: NIHMS74480-supplement-Supplementary_Dataset_2.xlsx-S1_Gene_signatures_List-Unnamed_343; NIHMS74480-supplement-Supplementary_Dataset_3.xlsx-S1_Gene_sets_full_List-Unnamed_343
Caption: lines and their corresponding parental tissues against 159 published cancer gene-sets (Fig. 3d and **Supplementary Datasets 2**)
Genes (9): CLSTN2, MOCOS, PZP, R3HDM1, RANBP6, SCN1B, SUZ12, VAMP5, XPO7

Column: NIHMS74480-supplement-Supplementary_Dataset_2.xlsx-S1_Gene_signatures_List-Unnamed_344; NIHMS74480-supplement-Supplementary_Dataset_3.xlsx-S1_Gene_sets_full_List-Unnamed_344
Caption: lines and their corresponding parental tissues against 159 published cancer gene-sets (Fig. 3d and **Supplementary Datasets 2**)
Genes (9): ANXA10, ARSG, COPB2, EZH2, GRN, HCFC1, PPP1R15A, SAP18, TTK

Column: NIHMS74480-supplement-Supplementary_Dataset_2.xlsx-S1_Gene_signatures_List-Unnamed_345; NIHMS74480-supplement-Supplementary_Dataset_3.xlsx-S1_Gene_sets_full_List-Unnamed_345
Caption: lines and their corresponding parental tissues against 159 published cancer gene-sets (Fig. 3d and **Supplementary Datasets 2**)
Genes (8): ASPM, DNAJC9, DUSP12, FKRP, GJB1, SOCS2, STK35, VPS25

Column: NIHMS74480-supplement-Supplementary_Dataset_2.xlsx-S1_Gene_signatures_List-Unnamed_346; NIHMS74480-supplement-Supplementary_Dataset_3.xlsx-S1_Gene_sets_full_List-Unnamed_346
Caption: lines and their corresponding parental tissues against 159 published cancer gene-sets (Fig. 3d and **Supplementary Datasets 2**)
Genes (9): ADGRF5, ANXA10, DDX39A, LMTK2, MAT1A, MMP14, PIGR, PTBP3, SATB2

Column: NIHMS74480-supplement-Supplementary_Dataset_2.xlsx-S1_Gene_signatures_List-Unnamed_347; NIHMS74480-supplement-Supplementary_Dataset_3.xlsx-S1_Gene_sets_full_List-Unnamed_347
Caption: lines and their corresponding parental tissues against 159 published cancer gene-sets (Fig. 3d and **Supplementary Datasets 2**)
Genes (9): C8A, DHX15, GCSH, KLK8, MIEF1, OLFML2B, RTCA, TOMM20, UPK3B

Column: NIHMS74480-supplement-Supplementary_Dataset_2.xlsx-S1_Gene_signatures_List-Unnamed_348; NIHMS74480-supplement-Supplementary_Dataset_3.xlsx-S1_Gene_sets_full_List-Unnamed_348
Caption: lines and their corresponding parental tissues against 159 published cancer gene-sets (Fig. 3d and **Supplementary Datasets 2**)
Genes (9): ETNK1, MTDH, MYRIP, PLSCR4, PRADC1, RBM25, STAM, TP53BP2, TSN

Column: NIHMS74480-supplement-Supplementary_Dataset_2.xlsx-S1_Gene_signatures_List-Unnamed_349; NIHMS74480-supplement-Supplementary_Dataset_3.xlsx-S1_Gene_sets_full_List-Unnamed_349
Caption: lines and their corresponding parental tissues against 159 published cancer gene-sets (Fig. 3d and **Supplementary Datasets 2**)
Genes (9): BCAT2, BRCA2, DPF3, FSTL1, IKZF2, NAA38, PRG4, RPL14, SEC14L2

Column: NIHMS74480-supplement-Supplementary_Dataset_2.xlsx-S1_Gene_signatures_List-Unnamed_350; NIHMS74480-supplement-Supplementary_Dataset_3.xlsx-S1_Gene_sets_full_List-Unnamed_350
Caption: lines and their corresponding parental tissues against 159 published cancer gene-sets (Fig. 3d and **Supplementary Datasets 2**)
Genes (9): BTN2A2, CENPN, FASLG, IFNGR1, MRTO4, MUC13, NDEL1, PLXNA2, RAB3GAP2

Column: NIHMS74480-supplement-Supplementary_Dataset_2.xlsx-S1_Gene_signatures_List-Unnamed_351; NIHMS74480-supplement-Supplementary_Dataset_3.xlsx-S1_Gene_sets_full_List-Unnamed_351
Caption: lines and their corresponding parental tissues against 159 published cancer gene-sets (Fig. 3d and **Supplementary Datasets 2**)
Genes (9): ALDH7A1, CDC25A, CHRM3, EIF4G1, LYSMD3, PURA, SBDS, TMEM98, TPRG1L

Column: NIHMS74480-supplement-Supplementary_Dataset_2.xlsx-S1_Gene_signatures_List-Unnamed_352; NIHMS74480-supplement-Supplementary_Dataset_3.xlsx-S1_Gene_sets_full_List-Unnamed_352
Caption: lines and their corresponding parental tissues against 159 published cancer gene-sets (Fig. 3d and **Supplementary Datasets 2**)
Genes (9): EXOSC4, L2HGDH, LUZP1, MAGOH, NACC2, PRPF40A, STXBP6, TOPBP1, TRIM24

Column: NIHMS74480-supplement-Supplementary_Dataset_2.xlsx-S1_Gene_signatures_List-Unnamed_353; NIHMS74480-supplement-Supplementary_Dataset_3.xlsx-S1_Gene_sets_full_List-Unnamed_353
Caption: lines and their corresponding parental tissues against 159 published cancer gene-sets (Fig. 3d and **Supplementary Datasets 2**)
Genes (9): FBXO33, GSTA4, HPD, JUND, KLHL12, TAGLN3, WDCP, WDR77, ZNF830

Column: NIHMS74480-supplement-Supplementary_Dataset_2.xlsx-S1_Gene_signatures_List-Unnamed_354; NIHMS74480-supplement-Supplementary_Dataset_3.xlsx-S1_Gene_sets_full_List-Unnamed_354
Caption: lines and their corresponding parental tissues against 159 published cancer gene-sets (Fig. 3d and **Supplementary Datasets 2**)
Genes (9): GLIS2, IFT81, ING3, MT1M, MTX3, RFX5, SH3BGRL2, SH3PXD2B, TIMM9

Column: NIHMS74480-supplement-Supplementary_Dataset_2.xlsx-S1_Gene_signatures_List-Unnamed_355; NIHMS74480-supplement-Supplementary_Dataset_3.xlsx-S1_Gene_sets_full_List-Unnamed_355
Caption: lines and their corresponding parental tissues against 159 published cancer gene-sets (Fig. 3d and **Supplementary Datasets 2**)
Genes (9): AAMDC, COPA, CRISPLD2, MBOAT7, MIF4GD, NFATC3, RAI14, SFPQ, UMODL1

Column: NIHMS74480-supplement-Supplementary_Dataset_2.xlsx-S1_Gene_signatures_List-Unnamed_356; NIHMS74480-supplement-Supplementary_Dataset_3.xlsx-S1_Gene_sets_full_List-Unnamed_356
Caption: lines and their corresponding parental tissues against 159 published cancer gene-sets (Fig. 3d and **Supplementary Datasets 2**)
Genes (9): EIF4A3, GNL3, GRIA2, IGFALS, JOSD1, LY6E, NUP153, PRCC, S1PR3

Column: NIHMS74480-supplement-Supplementary_Dataset_2.xlsx-S1_Gene_signatures_List-Unnamed_357; NIHMS74480-supplement-Supplementary_Dataset_3.xlsx-S1_Gene_sets_full_List-Unnamed_357
Caption: lines and their corresponding parental tissues against 159 published cancer gene-sets (Fig. 3d and **Supplementary Datasets 2**)
Genes (8): ASIC1, GMPS, NSG2, RNF157, RPS9, TCF4, THOC2, TRIM38

Column: NIHMS74480-supplement-Supplementary_Dataset_2.xlsx-S1_Gene_signatures_List-Unnamed_358; NIHMS74480-supplement-Supplementary_Dataset_3.xlsx-S1_Gene_sets_full_List-Unnamed_358
Caption: lines and their corresponding parental tissues against 159 published cancer gene-sets (Fig. 3d and **Supplementary Datasets 2**)
Genes (8): ELOVL5, ENTPD5, EPM2AIP1, GPNMB, MTX1, RNH1, TINAG, XRCC6

Column: NIHMS74480-supplement-Supplementary_Dataset_2.xlsx-S1_Gene_signatures_List-Unnamed_359; NIHMS74480-supplement-Supplementary_Dataset_3.xlsx-S1_Gene_sets_full_List-Unnamed_359
Caption: lines and their corresponding parental tissues against 159 published cancer gene-sets (Fig. 3d and **Supplementary Datasets 2**)
Genes (8): ATP23, CELSR3, DYNC2LI1, KLF2, MGP, SLC25A5, SMARCB1, TNPO1

Column: NIHMS74480-supplement-Supplementary_Dataset_2.xlsx-S1_Gene_signatures_List-Unnamed_360; NIHMS74480-supplement-Supplementary_Dataset_3.xlsx-S1_Gene_sets_full_List-Unnamed_360
Caption: lines and their corresponding parental tissues against 159 published cancer gene-sets (Fig. 3d and **Supplementary Datasets 2**)
Genes (8): COLEC11, CPAP, DGKG, HYOU1, KPNA3, SEC24D, TBC1D3F, UNC93A

Column: NIHMS74480-supplement-Supplementary_Dataset_2.xlsx-S1_Gene_signatures_List-Unnamed_361; NIHMS74480-supplement-Supplementary_Dataset_3.xlsx-S1_Gene_sets_full_List-Unnamed_361
Caption: lines and their corresponding parental tissues against 159 published cancer gene-sets (Fig. 3d and **Supplementary Datasets 2**)
Genes (7): ACACA, DARS2, IL18R1, RSRC2, SEC23IP, SPATA31C2, TSC22D2

Column: NIHMS74480-supplement-Supplementary_Dataset_2.xlsx-S1_Gene_signatures_List-Unnamed_362; NIHMS74480-supplement-Supplementary_Dataset_3.xlsx-S1_Gene_sets_full_List-Unnamed_362
Caption: lines and their corresponding parental tissues against 159 published cancer gene-sets (Fig. 3d and **Supplementary Datasets 2**)
Genes (7): ACADVL, FLRT3, PRICKLE4, SLC43A1, TAF12, TXNDC16, U2SURP

Column: NIHMS74480-supplement-Supplementary_Dataset_2.xlsx-S1_Gene_signatures_List-Unnamed_363; NIHMS74480-supplement-Supplementary_Dataset_3.xlsx-S1_Gene_sets_full_List-Unnamed_363
Caption: lines and their corresponding parental tissues against 159 published cancer gene-sets (Fig. 3d and **Supplementary Datasets 2**)
Genes (8): AIFM2, APOBR, NTHL1, PUS1, RUNDC1, SLC35E1, TCF21, XPOT

Column: NIHMS74480-supplement-Supplementary_Dataset_2.xlsx-S1_Gene_signatures_List-Unnamed_364; NIHMS74480-supplement-Supplementary_Dataset_3.xlsx-S1_Gene_sets_full_List-Unnamed_364
Caption: lines and their corresponding parental tissues against 159 published cancer gene-sets (Fig. 3d and **Supplementary Datasets 2**)
Genes (8): CR2, DTYMK, FN3KRP, GOLT1B, TBC1D3C, UBD, UGCG, UQCC6

Column: NIHMS74480-supplement-Supplementary_Dataset_2.xlsx-S1_Gene_signatures_List-Unnamed_365; NIHMS74480-supplement-Supplementary_Dataset_3.xlsx-S1_Gene_sets_full_List-Unnamed_365
Caption: lines and their corresponding parental tissues against 159 published cancer gene-sets (Fig. 3d and **Supplementary Datasets 2**)
Genes (8): DDX17, DKK1, FXN, PRDM5, SLC2A10, THEMIS2, TRIB1, ZSCAN18

Column: NIHMS74480-supplement-Supplementary_Dataset_2.xlsx-S1_Gene_signatures_List-Unnamed_366; NIHMS74480-supplement-Supplementary_Dataset_3.xlsx-S1_Gene_sets_full_List-Unnamed_366
Caption: lines and their corresponding parental tissues against 159 published cancer gene-sets (Fig. 3d and **Supplementary Datasets 2**)
Genes (7): DNAJC10, HSD3B7, ISG15, NUP107, PPHLN1, RRH, S100A10

Column: NIHMS74480-supplement-Supplementary_Dataset_2.xlsx-S1_Gene_signatures_List-Unnamed_367; NIHMS74480-supplement-Supplementary_Dataset_3.xlsx-S1_Gene_sets_full_List-Unnamed_367
Caption: lines and their corresponding parental tissues against 159 published cancer gene-sets (Fig. 3d and **Supplementary Datasets 2**)
Genes (8): APP, GIMAP7, GPX1, IDH2, NHSL3, PRPF19, RFXANK, UBTD1

Column: NIHMS74480-supplement-Supplementary_Dataset_2.xlsx-S1_Gene_signatures_List-Unnamed_368; NIHMS74480-supplement-Supplementary_Dataset_3.xlsx-S1_Gene_sets_full_List-Unnamed_368
Caption: lines and their corresponding parental tissues against 159 published cancer gene-sets (Fig. 3d and **Supplementary Datasets 2**)
Genes (8): ANKRD33, BTG3, KIDINS220, RAB33B, RPL30, TRPC4AP, TYMS, ZNF696

Column: NIHMS74480-supplement-Supplementary_Dataset_2.xlsx-S1_Gene_signatures_List-Unnamed_369; NIHMS74480-supplement-Supplementary_Dataset_3.xlsx-S1_Gene_sets_full_List-Unnamed_369
Caption: lines and their corresponding parental tissues against 159 published cancer gene-sets (Fig. 3d and **Supplementary Datasets 2**)
Genes (8): GRAP2, HPS4, KATNB1, LIX1L, NHP2, PCP4L1, PDE12, SLC35A1

Column: NIHMS74480-supplement-Supplementary_Dataset_2.xlsx-S1_Gene_signatures_List-Unnamed_370; NIHMS74480-supplement-Supplementary_Dataset_3.xlsx-S1_Gene_sets_full_List-Unnamed_370
Caption: lines and their corresponding parental tissues against 159 published cancer gene-sets (Fig. 3d and **Supplementary Datasets 2**)
Genes (8): ANK1, CDK12, HEATR1, MAPK1IP1L, RFLNB, SLC39A14, SURF1, TUBG2

Column: NIHMS74480-supplement-Supplementary_Dataset_2.xlsx-S1_Gene_signatures_List-Unnamed_371; NIHMS74480-supplement-Supplementary_Dataset_3.xlsx-S1_Gene_sets_full_List-Unnamed_371
Caption: lines and their corresponding parental tissues against 159 published cancer gene-sets (Fig. 3d and **Supplementary Datasets 2**)
Genes (8): ADAMTSL2, CUBN, E2F1, GNG10, MARCKS, MTAP, PCDHB15, RSL1D1

Column: NIHMS74480-supplement-Supplementary_Dataset_2.xlsx-S1_Gene_signatures_List-Unnamed_372; NIHMS74480-supplement-Supplementary_Dataset_3.xlsx-S1_Gene_sets_full_List-Unnamed_372
Caption: lines and their corresponding parental tissues against 159 published cancer gene-sets (Fig. 3d and **Supplementary Datasets 2**)
Genes (8): DERL1, HCAR2, KATNIP, MINDY1, NBEA, PPP4R1, RCN1, RFC1

Column: NIHMS74480-supplement-Supplementary_Dataset_2.xlsx-S1_Gene_signatures_List-Unnamed_373; NIHMS74480-supplement-Supplementary_Dataset_3.xlsx-S1_Gene_sets_full_List-Unnamed_373
Caption: lines and their corresponding parental tissues against 159 published cancer gene-sets (Fig. 3d and **Supplementary Datasets 2**)
Genes (8): FUBP1, MCM2, NBEAL2, OR4K5, SLC1A3, TFG, TMBIM6, XRCC3

Column: NIHMS74480-supplement-Supplementary_Dataset_2.xlsx-S1_Gene_signatures_List-Unnamed_374; NIHMS74480-supplement-Supplementary_Dataset_3.xlsx-S1_Gene_sets_full_List-Unnamed_374
Caption: lines and their corresponding parental tissues against 159 published cancer gene-sets (Fig. 3d and **Supplementary Datasets 2**)
Genes (8): ARNT, ASPDH, CDC20, DDX21, HMGN4, PTGS2, RIC8B, TSPY1

Column: NIHMS74480-supplement-Supplementary_Dataset_2.xlsx-S1_Gene_signatures_List-Unnamed_375; NIHMS74480-supplement-Supplementary_Dataset_3.xlsx-S1_Gene_sets_full_List-Unnamed_375
Caption: lines and their corresponding parental tissues against 159 published cancer gene-sets (Fig. 3d and **Supplementary Datasets 2**)
Genes (8): CEP57, GHR, MTDH, PHC1, PXDNL, SLC39A8, TTC32, ZNF512B

Column: NIHMS74480-supplement-Supplementary_Dataset_2.xlsx-S1_Gene_signatures_List-Unnamed_376; NIHMS74480-supplement-Supplementary_Dataset_3.xlsx-S1_Gene_sets_full_List-Unnamed_376
Caption: lines and their corresponding parental tissues against 159 published cancer gene-sets (Fig. 3d and **Supplementary Datasets 2**)
Genes (8): BUB1, CAPN6, LRP11, MLH1, RAMP1, SMARCC1, SORCS3, TNFRSF11B

Column: NIHMS74480-supplement-Supplementary_Dataset_2.xlsx-S1_Gene_signatures_List-Unnamed_377; NIHMS74480-supplement-Supplementary_Dataset_3.xlsx-S1_Gene_sets_full_List-Unnamed_377
Caption: lines and their corresponding parental tissues against 159 published cancer gene-sets (Fig. 3d and **Supplementary Datasets 2**)
Genes (8): CLPTM1L, CTSH, DENND10, EIF2AK1, GAPDHS, HSPA1B, MSH2, RO60

Column: NIHMS74480-supplement-Supplementary_Dataset_2.xlsx-S1_Gene_signatures_List-Unnamed_378; NIHMS74480-supplement-Supplementary_Dataset_3.xlsx-S1_Gene_sets_full_List-Unnamed_378
Caption: lines and their corresponding parental tissues against 159 published cancer gene-sets (Fig. 3d and **Supplementary Datasets 2**)
Genes (8): BGN, CAD, CPA1, MRPL50, PADI4, TFRC, TMEM106C, UTRN

Column: NIHMS74480-supplement-Supplementary_Dataset_2.xlsx-S1_Gene_signatures_List-Unnamed_379; NIHMS74480-supplement-Supplementary_Dataset_3.xlsx-S1_Gene_sets_full_List-Unnamed_379
Caption: lines and their corresponding parental tissues against 159 published cancer gene-sets (Fig. 3d and **Supplementary Datasets 2**)
Genes (7): CENPQ, GNA12, IRF1, LGR5, RPL23A, SLC39A10, UFC1

Column: NIHMS74480-supplement-Supplementary_Dataset_2.xlsx-S1_Gene_signatures_List-Unnamed_380; NIHMS74480-supplement-Supplementary_Dataset_3.xlsx-S1_Gene_sets_full_List-Unnamed_380
Caption: lines and their corresponding parental tissues against 159 published cancer gene-sets (Fig. 3d and **Supplementary Datasets 2**)
Genes (7): CCAR1, MATN2, P3H3, PFDN6, SMC3, ZC3H15, ZFPM1

Column: NIHMS74480-supplement-Supplementary_Dataset_2.xlsx-S1_Gene_signatures_List-Unnamed_381; NIHMS74480-supplement-Supplementary_Dataset_3.xlsx-S1_Gene_sets_full_List-Unnamed_381
Caption: lines and their corresponding parental tissues against 159 published cancer gene-sets (Fig. 3d and **Supplementary Datasets 2**)
Genes (8): ATRX, CYP4F2, ILF3, MAZ, PPIC, PRKCQ, TP53INP1, WNK2

Column: NIHMS74480-supplement-Supplementary_Dataset_2.xlsx-S1_Gene_signatures_List-Unnamed_382; NIHMS74480-supplement-Supplementary_Dataset_3.xlsx-S1_Gene_sets_full_List-Unnamed_382
Caption: lines and their corresponding parental tissues against 159 published cancer gene-sets (Fig. 3d and **Supplementary Datasets 2**)
Genes (8): CS, HRH1, HSD17B11, IPO7, KRT6A, MKNK2, NUP42, SLC19A3

Column: NIHMS74480-supplement-Supplementary_Dataset_2.xlsx-S1_Gene_signatures_List-Unnamed_383; NIHMS74480-supplement-Supplementary_Dataset_3.xlsx-S1_Gene_sets_full_List-Unnamed_383
Caption: lines and their corresponding parental tissues against 159 published cancer gene-sets (Fig. 3d and **Supplementary Datasets 2**)
Genes (8): ADI1, AGFG1, FADS2, GLRA3, PLOD3, SERPINB12, SLC9A6, VAMP5

Column: NIHMS74480-supplement-Supplementary_Dataset_2.xlsx-S1_Gene_signatures_List-Unnamed_384; NIHMS74480-supplement-Supplementary_Dataset_3.xlsx-S1_Gene_sets_full_List-Unnamed_384
Caption: lines and their corresponding parental tissues against 159 published cancer gene-sets (Fig. 3d and **Supplementary Datasets 2**)
Genes (8): ACP2, ACTN1, CNTNAP4, ENAH, MTM1, NAGS, THAP4, TMEM248

Column: NIHMS74480-supplement-Supplementary_Dataset_2.xlsx-S1_Gene_signatures_List-Unnamed_385; NIHMS74480-supplement-Supplementary_Dataset_3.xlsx-S1_Gene_sets_full_List-Unnamed_385
Caption: lines and their corresponding parental tissues against 159 published cancer gene-sets (Fig. 3d and **Supplementary Datasets 2**)
Genes (7): ADAT1, ENTPD7, ERLIN1, FAM241B, LMAN2, SARAF, SLCO4A1

Column: NIHMS74480-supplement-Supplementary_Dataset_2.xlsx-S1_Gene_signatures_List-Unnamed_386; NIHMS74480-supplement-Supplementary_Dataset_3.xlsx-S1_Gene_sets_full_List-Unnamed_386
Caption: lines and their corresponding parental tissues against 159 published cancer gene-sets (Fig. 3d and **Supplementary Datasets 2**)
Genes (8): AMBP, CDC25A, CHRNB1, GINS2, HMGXB3, PPFIA1, RRM2, VPS28

Column: NIHMS74480-supplement-Supplementary_Dataset_2.xlsx-S1_Gene_signatures_List-Unnamed_387; NIHMS74480-supplement-Supplementary_Dataset_3.xlsx-S1_Gene_sets_full_List-Unnamed_387
Caption: lines and their corresponding parental tissues against 159 published cancer gene-sets (Fig. 3d and **Supplementary Datasets 2**)
Genes (8): ACAP2, ARFGAP1, GAGE7, MCM6, METTL13, THSD1, TIA1, XPOT

Column: NIHMS74480-supplement-Supplementary_Dataset_2.xlsx-S1_Gene_signatures_List-Unnamed_388; NIHMS74480-supplement-Supplementary_Dataset_3.xlsx-S1_Gene_sets_full_List-Unnamed_388
Caption: lines and their corresponding parental tissues against 159 published cancer gene-sets (Fig. 3d and **Supplementary Datasets 2**)
Genes (8): DHFR, KLHL20, MRPS17, PDCD4, TIE1, UPB1, ZFPM1, ZNF462

Column: NIHMS74480-supplement-Supplementary_Dataset_2.xlsx-S1_Gene_signatures_List-Unnamed_389; NIHMS74480-supplement-Supplementary_Dataset_3.xlsx-S1_Gene_sets_full_List-Unnamed_389
Caption: lines and their corresponding parental tissues against 159 published cancer gene-sets (Fig. 3d and **Supplementary Datasets 2**)
Genes (7): ATP5F1A, CFHR1, ESYT3, HTATIP2, SEC13, SLCO5A1, SSR3

Column: NIHMS74480-supplement-Supplementary_Dataset_2.xlsx-S1_Gene_signatures_List-Unnamed_390; NIHMS74480-supplement-Supplementary_Dataset_3.xlsx-S1_Gene_sets_full_List-Unnamed_390
Caption: lines and their corresponding parental tissues against 159 published cancer gene-sets (Fig. 3d and **Supplementary Datasets 2**)
Genes (8): FNTA, IGFBP5, NFASC, RAB4A, RBCK1, STK3, TFDP1, TRIR

Column: NIHMS74480-supplement-Supplementary_Dataset_2.xlsx-S1_Gene_signatures_List-Unnamed_391; NIHMS74480-supplement-Supplementary_Dataset_3.xlsx-S1_Gene_sets_full_List-Unnamed_391
Caption: lines and their corresponding parental tissues against 159 published cancer gene-sets (Fig. 3d and **Supplementary Datasets 2**)
Genes (8): ADAM15, CDC27, CIMAP3, KIF13B, PIGB, TMEM14C, TSPAN4, TXNL4A

Column: NIHMS74480-supplement-Supplementary_Dataset_2.xlsx-S1_Gene_signatures_List-Unnamed_392; NIHMS74480-supplement-Supplementary_Dataset_3.xlsx-S1_Gene_sets_full_List-Unnamed_392
Caption: lines and their corresponding parental tissues against 159 published cancer gene-sets (Fig. 3d and **Supplementary Datasets 2**)
Genes (8): ACOX3, CUTA, DTL, LAMB1, MAGI3, MYH3, PAPOLA, WDR55

Column: NIHMS74480-supplement-Supplementary_Dataset_2.xlsx-S1_Gene_signatures_List-Unnamed_393; NIHMS74480-supplement-Supplementary_Dataset_3.xlsx-S1_Gene_sets_full_List-Unnamed_393
Caption: lines and their corresponding parental tissues against 159 published cancer gene-sets (Fig. 3d and **Supplementary Datasets 2**)
Genes (7): DCTN4, DTD1, EEF1B2, FASN, OR4E2, PIM1, TEAD2

Column: NIHMS74480-supplement-Supplementary_Dataset_2.xlsx-S1_Gene_signatures_List-Unnamed_394; NIHMS74480-supplement-Supplementary_Dataset_3.xlsx-S1_Gene_sets_full_List-Unnamed_394
Caption: lines and their corresponding parental tissues against 159 published cancer gene-sets (Fig. 3d and **Supplementary Datasets 2**)
Genes (8): DGAT2, GSPT1, HMGA1, MAGT1, MTX1, OR10H2, PPP1R16A, SNAP47

Column: NIHMS74480-supplement-Supplementary_Dataset_2.xlsx-S1_Gene_signatures_List-Unnamed_395; NIHMS74480-supplement-Supplementary_Dataset_3.xlsx-S1_Gene_sets_full_List-Unnamed_395
Caption: lines and their corresponding parental tissues against 159 published cancer gene-sets (Fig. 3d and **Supplementary Datasets 2**)
Genes (8): ATP5MC2, CCL5, CSF2RB, IGSF1, MCC, MEF2A, MT2A, TMOD1

Column: NIHMS74480-supplement-Supplementary_Dataset_2.xlsx-S1_Gene_signatures_List-Unnamed_396; NIHMS74480-supplement-Supplementary_Dataset_3.xlsx-S1_Gene_sets_full_List-Unnamed_396
Caption: lines and their corresponding parental tissues against 159 published cancer gene-sets (Fig. 3d and **Supplementary Datasets 2**)
Genes (8): ARHGAP4, CD47, NDUFA2, NPC1, PRC1, WDR26, WDR41, WDR72

Column: NIHMS74480-supplement-Supplementary_Dataset_2.xlsx-S1_Gene_signatures_List-Unnamed_397; NIHMS74480-supplement-Supplementary_Dataset_3.xlsx-S1_Gene_sets_full_List-Unnamed_397
Caption: lines and their corresponding parental tissues against 159 published cancer gene-sets (Fig. 3d and **Supplementary Datasets 2**)
Genes (8): ABHD10, CBL, GINS2, MRPL33, RRAS, SPATA18, TSR3, ZNF451

Column: NIHMS74480-supplement-Supplementary_Dataset_2.xlsx-S1_Gene_signatures_List-Unnamed_398; NIHMS74480-supplement-Supplementary_Dataset_3.xlsx-S1_Gene_sets_full_List-Unnamed_398
Caption: lines and their corresponding parental tissues against 159 published cancer gene-sets (Fig. 3d and **Supplementary Datasets 2**)
Genes (8): ATAD1, CASK, EIF5A, FAM216A, RBFOX2, SNRPE, TENM2, TOPAZ1

Column: NIHMS74480-supplement-Supplementary_Dataset_2.xlsx-S1_Gene_signatures_List-Unnamed_399; NIHMS74480-supplement-Supplementary_Dataset_3.xlsx-S1_Gene_sets_full_List-Unnamed_399
Caption: lines and their corresponding parental tissues against 159 published cancer gene-sets (Fig. 3d and **Supplementary Datasets 2**)
Genes (8): ATF7IP, CHMP1B, CREB3L2, HADH, MTSS1, PCDHGA2, PDCD11, RGS5

Column: NIHMS74480-supplement-Supplementary_Dataset_2.xlsx-S1_Gene_signatures_List-Unnamed_400; NIHMS74480-supplement-Supplementary_Dataset_3.xlsx-S1_Gene_sets_full_List-Unnamed_400
Caption: lines and their corresponding parental tissues against 159 published cancer gene-sets (Fig. 3d and **Supplementary Datasets 2**)
Genes (8): AURKA, CDCA5, CSTB, CUL3, NRDE2, NT5DC2, PFN2, SDK1
